Paper: PMC11619181
Gene lists read by software from the paper's tables and supplementary files (Rummagene). Names were converted to human gene symbols, whatever the organism studied; row order is not kept.

Column: 10020_2024_1015_MOESM1_ESM.docx-0-Gene_symbol
Genes (6): LPL LEP PPARG ADIPOQ PLIN1 FSHR
